Paper: PMC11993731
Gene lists read by software from the paper's tables and supplementary files (Rummagene). Names were converted to human gene symbols, whatever the organism studied; row order is not kept.

Column: 41419_2025_7608_MOESM1_ESM.docx-0-Antibody_Name
Genes (7): FAP, GAPDH, METTL3, PICALM, SRSF3, VIM, YTHDC1
